Paper: PMC6508968
Gene lists read by software from the paper's tables and supplementary files (Rummagene). Names were converted to human gene symbols, whatever the organism studied; row order is not kept.

Column: v1.xml-Table_2-Unnamed_0
Genes (15): BDNF, CCL5, CRP, EPO, ICAM1, IGFBP1, IL6, IL6R, MMP9, MPO, NTF4, PIGF, TNFRSF1A, TNFRSF1B, VEGFA

Column: v1.xml-Table_3-Unnamed_0; v1.xml-Table_4-Unnamed_0; v1.xml-Table_5-Unnamed_0
Genes (8): BDNF, CCL5, EPO, IL6R, MMP9, NTF4, PIGF, VEGFA
